Paper: PMC12417514
Gene lists read by software from the paper's tables and supplementary files (Rummagene). Names were converted to human gene symbols, whatever the organism studied; row order is not kept.

Column: fcvm-12-1559429.nxml-Table_2-Name
Genes (15): BCL6, BID, BLM, CHDH, CSDC2, FCN3, GALNT15, GAPDH, PDK4, PLIN2, SCGN, SCN2B, SERPINA3, SMCO4, TMTC1

Column: fcvm-12-1559429.nxml-Table_4-Downregulated_gene
Genes (12): BCL6, BID, BLM, CHDH, CSDC2, FCN3, GALNT15, PLIN2, SCGN, SERPINA3, SMCO4, TMTC1
